Paper: PMC10008864
Gene lists read by software from the paper's tables and supplementary files (Rummagene). Names were converted to human gene symbols, whatever the organism studied; row order is not kept.

Column: Table1.XLSX-Hs_ModGenes_Mm_Ortho_n_1344-Human_module_genes_and_their_mouse_orthologs
Caption: Click here for additional data file
Genes (1320): AARS1 AASDHPPT ABCC10 ABCC5 ABCD3 ABCG1 ABHD10 ABLIM1 ACADM ACAT1 ACKR3 ACLY ACOT13 ACP5 ACSL5 ACTA2 ACTL6A ACTR10 ACTR6 ACYP1 ADAM17 ADAMDEC1 ADAMTS2 ADAT1 ADCY9 ADD2 ADGRA2 ADGRG1 ADGRL2 ADIPOR2 ADNP ADORA3 ADSS2 AFG3L2 AFTPH AGK AGL AGPAT5 AGT AHR AHSP AIDA AIF1 AIFM1 AIMP2 AIRIM AK1 AK6 AKAP1 AKAP11 AKAP12 AKAP17A AKAP9 ALAS1 ALAS2 ALDH1A1 ALG13 ALG6 AMMECR1 AMPD3 AMPH ANK1 ANKRA2 ANKRD10 ANKRD17 ANKRD27 ANKRD46 ANOS1 ANXA1 AOC1 AP5M1 APOC1 APOL3 APOLD1 APP APTX AQP1 AQP3 ARCN1 AREL1 ARF3 ARFGEF1 ARG1 ARHGEF2 ARHGEF3 ARID1A ARID3B ARID5B ARL4C ARMC1 ARMCX3 ARRB1 ASCC3 ASF1A ASH2L ASNSD1 ATF2 ATP13A3 ATP6AP1 ATP6V0C ATP7A ATP7B ATP8A1 ATP8B4 ATRX ATXN1 ATXN2 AUH AUTS2 BABAM2 BACH2 BAG4 BANP BAX BAZ2B BCL11B BCL2L1 BCL2L2 BET1 BFAR BHMT BICD2 BICRAL BIN1 BIRC3 BLVRB BMP2 BOLA1 BPGM BRD3 BRD4 BRD7 BRD8 BTK BTN1A1 BUB3 C11orf71 C1QA C1QB C1orf105 C1orf54 C2 C2orf42 C5 C5orf22 CA1 CA2 CADM1 CAMK2G CANT1 CARD8 CASD1 CASP3 CAVIN2 CBR1 CBR4 CBX7 CBY1 CCDC170 CCDC47 CCDC51 CCDC92 CCL23 CCL4 CCL5 CCN2 CCNA1 CCR7 CCSER2 CD160 CD180 CD19 CD1A CD2 CD24 CD247 CD27 CD28 CD2AP CD3D CD3E CD3G CD48 CD55 CD59 CD6 CD7 CD70 CD79A CD8A CD8B CDC16 CDC23 CDC25B CDC27 CDC42 CDCA4 CDK19 CDKN1B CEACAM8 CENPB CEP15 CEP192 CEP76 CERK CES1 CETN3 CFAP298 CHD8 CHD9 CHODL CHRM2 CHST2 CISD1 CKAP2 CKAP5 CLEC1A CLEC2D CLEC5A CLIC1 CLIC3 CLK2 CLK4 CLSTN2 CLTCL1 CLUH CMAS CNOT1 CNOT6 CNOT7 CNTRL COG5 COL8A2 COL9A2 COPB2 COQ9 COX15 CPB1 CPOX CPSF7 CREM CRISP2 CRISP3 CRLF3 CRNKL1 CRYZ CSE1L CSF2RB CSGALNACT1 CSNK1G2 CST7 CSTF2T CSTF3 CTBP2 CTCF CTDSP1 CTDSP2 CTLA4 CTR9 CTSD CTSE CTSL CTSZ CUL1 CUL4A CUTC CXCL12 CXCL13 CXCL9 CYBC1 CYFIP2 CYP2A7 CYP46A1 CYREN DAAM1 DARS1 DCAF6 DCAF7 DCP2 DCUN1D4 DDA1 DDIT3 DDX10 DDX18 DDX23 DDX56 DEFB1 DENND2D DENND4C DENND5A DET1 DFFB DGCR2 DGKA DGKZ DGLUCY DHRS7B DHTKD1 DHX16 DICER1 DIPK1A DKK2 DLAT DMTN DMXL1 DNAAF2 DNAAF5 DNAJA3 DNAJC11 DNAJC3 DNAJC6 DNAJC7 DOK5 DPP8 DRC9 DROSHA DUSP3 DUSP4 DYNLL1 DYNLT1 DZANK1 EDEM2 EEF1AKMT3 EEF1E1 EEIG1 EFL1 EHD4 EIF2AK1 EIF2B5 EIF2S1 EIF4ENIF1 EIF4G3 ELOVL5 ELP4 EMC8 EMG1 EML4 ENC1 ENTR1 EPB41L5 EPB42 EPCAM EPHX1 ERCC3 ERCC5 ERG28 ERGIC2 ERI2 ERLIN2 ERMAP ETS1 EVL EXOC1 F2RL1 F7 F8 FADD FAM111A FAM13A FAM184A FAM216A FAM3C FAM50B FAM53B FANCE FANCF FASTKD1 FASTKD3 FBRS FBXO3 FBXO34 FBXO9 FBXW2 FCAR FCHSD2 FCMR FCRL2 FECH FEZ1 FH FHL2 FHOD1 FKBP1B FLT3 FLT3LG FMR1 FN1 FN3KRP FNBP4 FNTA FOCAD FOLR3 FOSL2 FOXO1 FOXO3 FPR3 FRAS1 FRY FRYL FUT1 FUT4 FYN G3BP1 GADD45B GALK2 GALNT2 GALNT7 GARRE1 GATA1 GATA3 GBP2 GCC2 GCLC GCLM GCN1 GEMIN2 GEMIN4 GEMIN6 GET1 GFI1B GGA2 GGTLC1 GIMAP6 GLA GLOD4 GLRX2 GLT8D1 GM2A GMEB1 GMPR GMPR2 GNA13 GNA14 GNLY GNPAT GOLGA8N GOLM1 GOLPH3 GOLPH3L GPALPP1 GPBP1L1 GPNMB GPR171 GPR18 GPR25 GPR35 GPR52 GPR65 GSDME GSPT1 GSTA1 GTF2H1 GTF2H4 GTF2H5 GTPBP2 GYPA GYPB GYPC GZMA GZMB GZMH GZMK GZMM H1-2 H2AC18 H2BC12 H2BC12L H2BC21 H2BC5 H2BC6 H2BC9 HADHB HAGH HARS2 HBB HBD HBQ1 HCCS HDAC1 HDHD3 HEBP1 HEG1 HGSNAT HHEX HIBCH HIRA HIVEP2 HLTF HMBS HMG20A HMGCL HMGCR HNRNPF HNRNPL HNRNPUL2 HOXA1 HOXA10 HOXA4 HOXA5 HOXA6 HOXA7 HOXB6 HP HPF1 HSBP1 HSD17B12 HSD17B4 HTR1E ICAM2 ICAM3 ICOS IER3IP1 IFI16 IFNA14 IFNA16 IGK IKBKB IKZF1 IL16 IL1RAP IL21R IL27RA IL2RB IL32 IL7R IMMT IMP3 INAVA INHBC INPP5A INSIG2 INTS13 INTS5 INTS6 INTS7 INTS8 INTS9 IP6K1 IPCEF1 IPO9 IRF6 IRF9 ISCU ISG20 ITGA5 ITGA7 ITK ITPKB IVNS1ABP JADE1 JAK1 JCHAIN KAT2B KAT6A KATNBL1 KCNE5 KCNH2 KCNN2 KDM3B KEAP1 KEL KIF2A KIF5A KIFAP3 KIFBP KLF1 KLHL21 KLHL36 KLHL7 KLRB1 KLRC3 KLRD1 KLRF1 KLRG1 KMT5B KPNA4 KPTN KRABD4 KRCC1 KRT1 KRT2 LAIR1 LAMP5 LAMTOR5 LARP1 LARP4 LARS2 LAT LAX1 LBH LBR LCK LCMT1 LCN2 LCT LDAF1 LDAH LDLRAP1 LEF1 LEPROTL1 LILRA4 LILRB4 LIME1 LIN37 LINS1 LMNA LONRF3 LPCAT1 LPL LRCH3 LRIF1 LRIG1 LRRC17 LRRC23 LRRC47 LRRC8D LRRN3 LSM14A LSM8 LTB LTC4S LTF LTN1 LXN LY9 LYRM1 MACROH2A2 MAD1L1 MAEA MAGEF1 MAK16 MAL MALT1 MAML1 MAN2A2 MAP1S MAP3K11 MAP3K4 MAP3K5 MAPKAPK3 MARCHF7 MARCHF8 MARCKSL1 MARF1 MAS1 MAT2A MAT2B MBD4 MBD5 MBOAT2 MCCC2 MCM3 MCTP2 MDC1 MDN1 MECP2 MED13 MED16 MED23 MEF2C MEFV MEIS1 MEIS2 MEPCE METTL13 METTL17 METTL3 MFAP1 MFHAS1 MGA MGAT2 MGAT4A MGRN1 MICAL3 MILR1 MINPP1 MIS12 MIS18A MKKS MLH1 MLH3 MLXIP MLYCD MMP8 MMS19 MMUT MORC2 MOSPD1 MPHOSPH10 MPHOSPH8 MPP1 MRFAP1L1 MRM2 MRPL16 MRPL2 MRPL33 MRPL34 MRPL39 MRPL46 MRPL58 MRPS14 MRPS17 MRPS28 MRPS31 MRS2 MS4A1 MSH2 MSH6 MSL1 MSLN MSMO1 MTERF3 MTMR1 MTMR4 MTO1 MUS81 MXI1 MYBL1 MYC MYH10 MYL4 MYOM2 NAGPA NARF NARS1 NARS2 NAT10 NCBP2 NCBP3 NCK2 NCOA4 NCOR2 NCR3 NDUFAF1 NDUFAF4 NDUFB3 NDUFB6 NDUFS2 NECAP2 NEFH NEK4 NEK9 NELL2 NEMP1 NFE2 NFE2L2 NID1 NIF3L1 NINJ1 NIPBL NIPSNAP3B NKAPD1 NKG7 NKRF NKX2-2 NMI NMU NOC3L NOL8 NOL9 NOSIP NOTCH1 NOTCH2NLA NPEPPS NPHS2 NR3C1 NR4A2 NRDC NRIP3 NRN1 NSMAF NSUN5 NTNG1 NUDT7 NUP107 NUP133 NUP205 NUP37 NUP42 NUP43 NUP62 NUP85 NUTF2 NVL NXF3 OAT OBI1 OFD1 OLFM4 OPHN1 OPN3 OR10H3 OR1A1 OR5I1 ORAI2 ORC2 ORC3 OSBPL1A OTULINL OXCT1 OXLD1 OXSM OXSR1 P2RX4 P2RY10 P2RY2 P3H1 PAAF1 PACSIN2 PAFAH1B1 PAGR1 PAK3 PALB2 PAPOLG PAPSS1 PARN PARP1 PARP12 PARP4 PAX5 PAXIP1 PCF11 PCID2 PCIF1 PCMTD2 PCNX4 PCSK5 PDCD11 PDCD6 PDE4B PDE4D PDHB PDHX PDZD8 PDZK1IP1 PEF1 PENK PEX11B PFAS PFKFB3 PFKM PFN2 PGAM1 PGM1 PGRMC1 PGRMC2 PHF11 PHF20 PHIP PIAS1 PIGF PIGG PIGH PIGV PIK3C2A PIK3IP1 PIK3R1 PIK3R5 PIKFYVE PIM2 PINK1 PIP4K2A PIP5K1B PITPNB PKIA PKLR PKP4 PLA2G4A PLAAT4 PLCL2 PLD3 PLEK PLEKHA1 PLEKHO1 PLIN2 PLIN3 PLK3 PLOD3 PLS1 PMS1 PNO1 POGK POLB POLD3 POLR1G POLR2B POLR3K POT1 POU2AF1 POU4F2 PPARG PPIF PPM1A PPOX PPP1R12A PPP1R16B PPP2CB PPP2R5C PPWD1 PRAF2 PRDM1 PRDM10 PRDX2 PREB PREPL PRF1 PRKCH PRKCQ PRKCZ PRL PRMT3 PRPF4 PRPSAP2 PRR5 PRSS23 PRUNE1 PSAT1 PSG2 PSMB5 PSMD10 PSME1 PSORS1C2 PTH2R PTPN4 PTPRCAP PTPRO PTRH2 PTTG1IP PTX3 PUM2 PUM3 PURA PUS1 PUS7 PVRIG PWP2 QRSL1 QSOX1 QTGAL RAB11A RAB5C RAD21 RAD23B RAD51C RAD51D RALBP1 RALGAPB RAPGEF6 RARS1 RASA1 RASA2 RASGRP1 RBKS RBL2 RBM12 RBM14 RBM28 RBM38 RCC1L RCHY1 RERE RETN RETREG3 REV1 REXO2 RFC1 RFTN1 RHAG RHD RHOT1 RIC8B RIDA RIN3 RIOK2 RIOK3 RIOX1 RIOX2 RIPK1 RLF RLIG1 RMI1 RNF103 RNF11 RNF111 RNF146 RNF34 RNF44 RORA RPA1 RPAP3 RPP40 RRAGA RRAS2 RRP1B RRP9 RRS1 RSBN1 RUBCN RUNX3 RYBP S100A1 S1PR1 S1PR4 S1PR5 SACM1L SACS SAMSN1 SART3 SATB2 SCAP SCD5 SCYL3 SDAD1 SDC2 SDC4 SDHA SEC16A SEC23IP SEC62 SELENBP1 SENP6 SEPHS1 SEPHS2 SEPTIN9 SERINC1 SERINC5 SERPINB2 SERPINB9 SETD5 SF3B3 SGPP1 SH2D1A SH2D2A SH3BP1 SH3GL3 SH3TC2 SHQ1 SIAH2 SIDT1 SIGLEC15 SIK3 SIN3B SIRPG SKAP1 SKP2 SLC10A3 SLC14A1 SLC15A2 SLC16A1 SLC16A6 SLC1A3 SLC25A15 SLC25A21 SLC26A2 SLC2A9 SLC30A5 SLC35A1 SLC35A5 SLC39A14 SLC46A3 SLC4A1 SLC4A1AP SLC6A8 SLC7A9 SLF2 SLK SMARCA2 SMARCAL1 SMG8 SNCA SNIP1 SNRNP40 SNUPN SNX5 SOBP SON SORL1 SORT1 SP140L SP3 SP4 SPATA20 SPG11 SPIB SPOCK1 SPOCK2 SPOP SPSB3 SPTA1 SRP54 SRSF1 SRSF7 SS18L1 ST3GAL1 ST6GAL1 ST6GALNAC4 STAMBP STAR STARD7 STAT4 STAT5B STAU1 STEAP1 STK17A STK38 STK39 STOM STS STT3A STX4 STX7 STYXL1 SUCLA2 SUN2 SUPT16H SV2B SYNE1 SYNE2 SYNRG SYT11 SYT17 SYT2 TAAR2 TAF2 TAGLN2 TAL1 TALDO1 TAS2R16 TASOR TBC1D31 TBC1D4 TBC1D8B TBCE TBL1XR1 TBX21 TCF7 TCF7L1 TCL1A TCN2 TCTA TEFM TENT5A TERF1 TERF2 TEX2 TFB1M TFCP2 TFCP2L1 TFR2 TGDS TGFBI TGFBR3 TGM5 THAP11 THBS4 THYN1 TIA1 TIAM1 TLX1 TM2D3 TMC6 TMCC2 TMCO6 TMEM106B TMEM126B TMEM131L TMEM176A TMEM176B TMEM177 TMEM184C TMEM186 TMEM204 TMEM223 TMEM243 TMEM260 TNFRSF17 TNFRSF1A TNKS2 TNPO3 TNS1 TOGARAM1 TOMM70 TOP2B TPCN1 TPM1 TPPP3 TRAF3IP3 TRAK2 TRANK1 TRAPPC11 TRAPPC12 TRAPPC2 TRAPPC8 TRAT1 TRIM22 TRIM27 TRIM32 TRIM44 TRIM52 TRIM58 TRIP4 TRIT1 TRMT13 TRMT1L TRPM4 TRRAP TSEN2 TSGA10 TSLIG3A TSPAN13 TSPO2 TTC13 TTC33 TTC4 TTF2 TTI1 TUBA1A TUBGCP3 TUBGCP4 TULP4 TWNK TXLNA TXNDC15 TXNDC9 TYW1 TZMP1 UAP1L1 UBA3 UBAC1 UBASH3A UBC UBE2L6 UBE3C UBE4A UBL5 UBP1 UBR5 UBR7 UFSP2 UGCG UMPS UNC50 UNG UPB1 UROD USP21 USP9X UTP3 UTP6 VAMP5 VCAM1 VLDLR VOPP1 VPREB1 VPREB3 VPS28 VPS35 VPS37B VPS72 VPS8 WAPL WBP1L WDR12 WDR3 WDR37 WDR44 WDR5B WDR7 WNK1 WSB1 XCL1 XK XPC XPO1 XPO7 XRCC5 YIPF3 YPEL5 YTHDF1 ZAP70 ZBED5 ZBTB18 ZBTB24 ZBTB43 ZBTB44 ZBTB48 ZC3H14 ZC3H4 ZCCHC10 ZDHHC13 ZDHHC6 ZEB1 ZFAND3 ZFP36L2 ZHX2 ZMPSTE24 ZMYND8 ZNF133 ZNF140 ZNF146 ZNF184 ZNF189 ZNF211 ZNF227 ZNF23 ZNF24 ZNF264 ZNF266 ZNF268 ZNF274 ZNF302 ZNF331 ZNF45 ZNF532 ZNF544 ZNF638 ZNF672 ZNF706 ZNHIT6 ZZZ3

Column: Table3.XLSX-ChEA_P0_05_Mouse-TF
Caption: Click here for additional data file
Genes (42): ASH2L ASXL1 BCL3 BRD4 CEBPB CEBPD CHD1 CREM EP300 ERG FLI1 FOXO1 GATA1 GATA2 GFI1B IRF8 KDM5B KLF1 LMO2 LYL1 MECOM MYB MYCN NANOG NCOR2 NFE2L2 NFIC NKX2-5 NUCKS1 OLIG2 PPARA PPARG RUNX1 SMARCA4 SOX2 SOX9 SPI1 SRF STAT3 TAL1 TCF7 YAP1

Column: Table3.XLSX-TRRUST_P0_05_Mouse-TF
Caption: Click here for additional data file
Genes (34): BCL11B CTNNB1 CUX1 ETS1 FOS FOXO1 FOXO3 GATA1 GFI1 GFI1B HDAC1 HDAC3 IKZF1 JUN MYB MYC NCOA1 NFE2 NFKB1 NRL PAX5 PITX2 POU2F2 POU4F1 PPARD RELA SP1 SPI1 TAL1 TCF3 TFAP2A TWIST1 XBP1 ZNF148

Column: fgene-14-1009462.nxml--Hub_gene_name
Caption: NFE2, LEF1, FOXO1, FOXO3, ETS1, and GATA1 was significantly correlated with their methylation levels (**Table 2**)  Correlation between gene expression and methylation level of candidate genes in AML patientsMEIS1MEF2CNFE2L2MYCIKBKBTRIM27NFE2SP3CDKN1BLEF1FOXO1FOXO3ETS1GATA1TAL1
Genes (15): CDKN1B ETS1 FOXO1 FOXO3 GATA1 IKBKB LEF1 MEF2C MEIS1 MYC NFE2 NFE2L2 SP3 TAL1 TRIM27
